Paper: PMC7260202
Gene lists read by software from the paper's tables and supplementary files (Rummagene). Names were converted to human gene symbols, whatever the organism studied; row order is not kept.

Column: 41419_2020_2622_MOESM10_ESM.docx-0-Genes
Caption: Beijing was used to obtain the cDNA. Real-time PCR was performed on ABI Stratagene Mx**3**  Supplementary Table S3
Genes (18): SRD5A1, FGF7, BMP7, KRT25, DKK1, FGF5, FGFR1, KRT27, EDAR, LRP6, KRT71, BMP4, AR, GAPDH, CYP17A1, BMP2, CXCL13, KRT28
